Paper: PMC6811586 (part 2 of 3)
Source: Rummagene, which extracts columns of genes from supplementary tables. Genes are given as human symbols even where the study used another organism, and not in the table's order.

Column: 41598_2019_51349_MOESM3_ESM.xlsx-S3_doxo_mock-S3_List_of_differentially_expressed_genes_in_response_to_the_treatment_with_doxo_mock
Caption: Dataset 1
Genes (1593): A4GALT, AAR2, AARD, AASDH, AASDHPPT, ABCB6, ABHD10, ABHD3, ABL2, ABTB2, ABTB3, ACAP1, ACKR3, ACOT7, ACOX3, ACSF3, ACTA1, ACTA2, ACTRT3, ADA, ADAP2, ADCY5, ADGRG2, ADIPOR2, ADNP, ADNP2, AEBP1, AEN, AFAP1L2, AFF4, AGAP2, AGBL5, AGFG2, AGO4, AHCTF1, AHNAK2, AHRR, AK1, AKAP8L, AKAP9, ALKBH2, ALKBH4, ALPK1, ALS2, AMIGO2, AMIGO3, AMPD3, ANGPTL4, ANK1, ANKEF1, ANKRA2, ANKRD22, ANKRD26, ANKRD34A, ANKRD35, ANKRD36B, ANLN, ANXA4, AOC3, AP1S2, AP3B2, AP3M2, AP4S1, AP5S1, APCDD1, APOBEC3H, ARAP1, ARC, AREG, ARF6, ARG2, ARHGAP11A, ARHGAP18, ARHGAP29, ARHGAP8, ARHGEF19, ARHGEF39, ARL11, ARMC8, ARMCX1, ARMCX5, ARNT, ASB13, ASB7, ASF1B, ASPM, ASPRV1, ASTN2, ASXL1, ATF3, ATF7IP2, ATG13, ATG4C, ATOSA, ATP1A4, ATP1B2, ATP6V0A4, ATP8A2, ATXN1, AUNIP, AVIL, B3GALT4, B3GALT6, B3GLCT, BAGE, BAIAP2, BANK1, BAX, BAZ2B, BBS5, BBS7, BCAN, BCL2, BCL2L11, BCL3, BICD1, BICD2, BICRAL, BKGD, BLM, BLOC1S5, BMAL1, BMP1, BMP6, BMPR1B, BORA, BPGM, BPNT2, BPTF, BRIP1, BRME1, BRS3, BRWD1, BTG2, BUB1, BUB1B, C11orf65, C11orf71, C12orf42, C12orf60, C17orf58, C17orf67, C17orf75, C18orf54, C1QTNF3, C1orf210, C1orf216, C2, C2CD2, C2CD4C, C2orf15, C2orf68, C3orf18, C3orf38, C3orf52, C5orf34, C8G, C8orf33, CA5A, CAB39L, CABYR, CALHM2, CANT1, CAPRIN1, CARD10, CARNS1, CASP8, CATSPERQ, CAV1, CCDC102A, CCDC127, CCDC138, CCDC150, CCDC17, CCDC191, CCDC3, CCDC71, CCDC83, CCDC87, CCDC88B, CCDC9, CCDC9B, CCM2L, CCN2, CCNA2, CCNE1, CCNF, CCNJ, CCNJL, CCR1, CDC42EP3, CDC73, CDCA4, CDCA7, CDCA7L, CDH11, CDH24, CDIPT, CDK12, CDK20, CDKN1A, CDKN1C, CDPF1, CDR2L, CDYL2, CEBPA, CEBPB, CELF6, CEMIP, CENPA, CENPC, CENPI, CENPN, CEP104, CEP120, CEP126, CEP192, CEP290, CEP295, CEP55, CEP57L1, CEP68, CEP72, CEP83, CFAP184, CFAP97, CHCHD7, CHEK1, CHIC1, CHRD, CHRNA3, CHST10, CHST6, CHST7, CIB2, CITED4, CKAP2, CKAP2L, CKLF, CLBA1, CLCN2, CLCN6, CLDN12, CLDN3, CLDN4, CLEC14A, CLMB, CLN5, CLTRN, CMYA5, CNGB3, CNOT12, CNOT4, COIL, COL20A1, COMMD2, COPS7B, COQ10A, COQ8A, CORO1A, COX11, CPEB4, CREB3L2, CREBZF, CRELD2, CRLF3, CRY1, CRYBG2, CSAD, CSF1R, CSRNP2, CSRP2, CSTF1, CSTF2T, CTC1, CTDSP1, CTNND1, CTSL, CTSV, CUTC, CWC22, CXCL12, CXCR4, CXXC4, CXXC5, CYLD, CYP1B1, CYP26B1, CYP2U1, DACT3, DCAF4, DCAF8, DCBLD2, DCLRE1A, DCLRE1B, DCUN1D5, DDB2, DDIT4L, DDX17, DDX19B, DEDD2, DEMA1, DEPDC1, DET1, DFFB, DHDH, DHFR2, DHODH, DHRS11, DHRS2, DHRS3, DIO3, DIPK1B, DIRAS1, DIS3, DISC1, DKK1, DLC1, DLG3, DLGAP5, DLX2, DMD, DNAAF4, DNAI3, DNAJC14, DNAJC17, DOCK1, DOHH, DOK7, DORIP1, DPY19L1, DPYSL4, DRAXIN, DRC10, DSN1, DST, DTL, DTNBP1, DTWD1, DTWD2, DUS2, DUSP2, DUSP4, DUSP5, DYNC2I1, DYRK3, DYRK4, E2F2, E2F7, E2F8, EBAG9, ECT2, EDEM1, EDN2, EFCAB10, EFCAB7, EFNB1, EFNB3, EFS, EGLN3, EGR1, EGR2, EI24, EID2B, EIF4A2, ELL2, ELP6, EME1, ENDOG, ENPP4, ENPP5, ENTPD7, EOMES, EPB41L4B, EPHA2, EPHA4, EPHB3, EPHX1, EPHX2, EPN3, EPS8L1, ERBB4, ERC2, ERCC6L, ERI1, ERICH5, ERO1B, ESPL1, ESPNL, ETNK1, ETV7, EXO1, EXOG, EXOSC2, EXOSC8, EXOSC9, F2RL1, F8, FAAP24, FAM110B, FAM114A1, FAM120AOS, FAM171B, FAM209A, FAM221A, FAM222A, FAM241B, FAM43A, FAM50B, FAM53C, FAM76A, FAM78A, FAM89A, FAM89B, FAM90A1, FAM90A7, FANCF, FAS, FASTKD1, FBN2, FBXL14, FBXL16, FBXL2, FBXL6, FBXO16, FBXO22, FBXO4, FDXR, FEM1B, FERRY3, FES, FGF18, FGF7, FGFBP3, FGFR3, FIGN, FIGNL1, FILIP1L, FIRRM, FLRT3, FOS, FOSL1, FOXA1, FOXC1, FOXD2, FOXL1, FOXP1, FOXQ1, FPGS, FPGT, FRA10AC1, FRAT1, FRMD4A, FSCN1, FURIN, FUT1, FZD4, FZD5, FZD7, FZD8, FZD9, G2E3, GABPB1, GADD45A, GADD45B, GARIN1B, GART, GAS6, GBA2, GBE1, GBP3, GBX2, GCH1, GCNT1, GDF15, GDNF, GEMIN7, GFRA2, GGA2, GGTA1, GIN1, GINS4, GJB2, GJB3, GJD4, GLIPR2, GLRA3, GLS, GLS2, GMFG, GNA14, GNB1L, GNMT, GOLPH3, GOLPH3L, GON4L, GORAB, GP1BA, GPATCH11, GPER1, GPR155, GPR161, GPR180, GPR87, GPRC5C, GPSM2, GPX8, GRAMD1C, GRHL3, GRIN2C, GRPEL1, GRPEL2, GRTP1, GSAP, GSC, GTF2B, GTF2H2C_2, GTF2IRD1, GTF3C3, GTPBP3, GUCD1, GXYLT1, GYG2, GZF1, H2AC14, H2AC16, H2AC17, H2AC19, H2AC8, H2AX, H3C12, H3C7, H4C15, H4C6, HACL1, HAS3, HBEGF, HCAR1, HCAR3, HCLS1, HEATR3, HEMK2, HERC6, HERPUD1, HES2, HES6, HEXIM1, HGS, HILPDA, HINT3, HIVEP3, HJURP, HLA-A, HLA-DPB1, HLA-E, HLA-F, HMCN1, HNRNPD, HNRNPDL, HNRNPM, HOXA10, HOXA7, HOXB6, HOXC11, HOXD1, HOXD8, HPDL, HPS1, HS6ST1, HSD11B2, HSD17B11, HSH2D, HSPA12A, HSPA2, HSPA4, HSPA4L, HSPA6, ICE2, ID1, ID2, ID3, IER5, IFI27, IFIT5, IFNLR1, IFT172, IFT20, IFT38, IFT56, IFT70A, IFTAP, IGF2, IGSF5, IGSF9, IKBIP, IKZF2, IL11RA, IL17C, IL17D, IL17RB, IL1R2, IL20, IL20RB, IL21R, IMMP1L, INCENP, INF2, ING3, INHBA, INKA2, INPP1, INPP5D, INSIG2, INSYN2A, INTS13, INTS2, INTS3, INTS4, INTS7, INTU, IP6K2, IPO8, IQCC, IRAK1BP1, IRF1, IRF6, IRF7, IRS1, IRX2, IRX4, ISM1, ITGA6, ITPRID2, IVNS1ABP, JADE1, JADE2, JAG1, JAKMIP3, JDP2, JPT1, JRK, JUNB, KANK1, KANK3, KAT2B, KAT5, KAT7, KATNAL1, KAZALD1, KBTBD11, KBTBD3, KBTBD6, KBTBD7, KBTBD8, KCNG3, KCNJ8, KCNN4, KCTD1, KCTD12, KCTD13, KCTD20, KCTD5, KDM7A, KDSR, KHDRBS3, KIAA0040, KIAA0232, KIAA0586, KIAA1549, KIAA1586, KIAA2013, KIF11, KIF13A, KIF14, KIF15, KIF16B, KIF18A, KIF18B, KIF20A, KIF23, KITLG, KLB, KLF10, KLF8, KLHL15, KLHL21, KLHL23, KLHL24, KLHL9, KLK9, KLRG2, KNDC1, KNSTRN, KRABD5, KRT80, KRTAP4-1, L3MBTL3, LACC1, LAD1, LAMP3, LARP6, LAT2, LCORL, LDLRAD4, LDLRAP1, LEAP2, LENG8, LEO1, LHX6, LIAT1, LIF, LIMK2, LIPH, LMCD1, LMNB1, LNX1, LOC389831, LOXL1, LOXL3, LPAR5, LPIN1, LPP, LRATD1, LRFN2, LRFN3, LRP1B, LRP8, LRRC14, LRRC17, LRRC20, LRRCC1, LRRFIP1, LRRN1, LSM10, LSM14A, LSMEM1, LTO1, LUC7L3, LXN, LYSET, LYSMD1, MAB21L4, MACC1, MAD2L1, MAF, MAFB, MAFF, MAGEF1, MAGI1, MALL, MAN2A2, MANEA, MAP1LC3B, MAP2K3, MAP2K6, MAP3K8, MAP4K3, MAP4K4, MAP9, MAT2A, MBD5, MBIP, MBLAC1, MBTPS2, MC1R, MCF2L, MCM10, MCM9, MCOLN1, MDC1, MDM2, MDM4, MED29, MED7, MELK, MET, METTL15, METTL18, METTL5, MEX3A, MFSD6L, MFSD8, MGA, MGARP, MIA, MIA2, MIB2, MICB, MID1, MIMS2, MIPOL1, MIS18BP1, MISO1, MISP, MITF, MKS1, MLEC, MLLT11, MLLT3, MLXIPL, MMAA, MMACHC, MMP15, MNS1, MOB3A, MOCS1, MORC4, MOSMO, MOSPD1, MPDZ, MPHOSPH10, MPHOSPH6, MPHOSPH9, MPP3, MR1, MRAS, MRPL15, MRPL3, MRPL50, MRPL52, MRPS18B, MRPS6, MSANTD4, MSL1, MSX1, MTERF2, MTFR2, MTHFSD, MTPAP, MTRES1, MTRFR, MX1, MXD4, MXRA7, MYC, MYCL, MYCN, MYLIP, MYO15B, MYO1B, MYRFL, N4BP2L1, N4BP2L2, N4BP3, NAA15, NAA38, NAA40, NABP1, NADSYN1, NAIP, NANOS1, NAP1L2, NAPEPLD, NAV2, NBN, NBPF1, NCAPG, NCAPH, NCF1, NCOA5, NCR3, NDC80, NDUFAF6, NECTIN4, NEDD4L, NEDD9, NEIL3, NEK1, NEK2, NEK3, NET1, NETO2, NEXN, NF1, NFATC2, NFE2, NFKBIE, NFKBIL1, NFYB, NGEF, NGLY1, NHLRC3, NHSL3, NIF3L1, NIPBL, NLRX1, NOC3L, NOD1, NOL10, NOL3, NOPCHAP1, NOSTRIN, NOTCH1, NOXO1, NPAT, NPL, NPPC, NPTX1, NR2F2, NRDE2, NRF1, NRN1L, NSRP1, NSUN4, NSUN6, NTN1, NTN4, NUDT12, NUDT16, NUF2, NUP35, NUP62, NUTM2A, NXF1, NXN, NXPE3, OAS1, OASL, OAZ3, OBI1, ODAD4, ODC1, OGFRL1, ONECUT2, OOEP, OPA3, OR11A1, ORC2, ORC5, OSCP1, OSGEPL1, OSTM1, OTUD3, OVOL1, OXNAD1, OXR1, OXSR1, OXTR, P2RY2, P4HA2, P4HTM, PA2G4, PACSIN1, PALM3, PANK1, PAPOLA, PAQR8, PARD6G, PARP2, PATZ1, PBK, PBX1, PBX2, PBX4, PCDHB8, PCNA, PCP4, PDCD11, PDE2A, PDE4A, PDP2, PDS5B, PELI1, PELI3, PER3, PEX12, PEX14, PFAS, PFKFB2, PGCKA1, PHF14, PHF20, PHF21A, PHLDA1, PHLDA2, PHLDB2, PHYH, PIBF1, PIDD1, PIF1, PIGA, PIGC, PIGM, PIGW, PIGZ, PIK3C2B, PIK3CB, PIM1, PIM2, PITPNC1, PITX2, PKP1, PLA2G3, PLAAT2, PLAC8, PLCXD1, PLEKHG2, PLEKHG3, PLEKHO2, PLIN5, PLK1, PLK3, PMAIP1, PML, PMM2, PMS1, PNP, PNPLA3, POFUT3, POLD3, POLG, POLH, POLK, POLR1B, POLR1F, POLR2A, POLR3H, POMZP3, POPDC2, POT1, POU3F1, PPA2, PPAN, PPARG, PPFIBP2, PPIA, PPM1A, PPM1D, PPP1R10, PPP1R14C, PPP1R1A, PPP1R3B, PPP1R3C, PPP1R9A, PPP2R2D, PPP4R3B, PPRC1, PPWD1, PRDM15, PRDM2, PRICKLE2, PRKAB1, PRKD3, PRKX, PRMT6, PRMT9, PRNP, PRODH, PROSER2, PRP4K, PRR11, PRR15, PRR15L, PRRG4, PRRT3, PRSS16, PRUNE1, PRXL2C, PSCA, PSMG3, PSRC1, PTAR1, PTGER3, PTGR3, PTP4A1, PTPN21, PTPRE, PTPRH, PWWP2B, PWWP3B, PXN, PXYLP1, PYM1, PYROXD1, QTRT2, RAB11FIP5, RAB22A, RAB27B, RAB30, RAB33B, RAB36, RAB37, RAB39B, RAB3IP, RABEP1, RABGAP1L, RABGEF1, RABIF, RABL3, RACGAP1, RAD18, RAD50, RAD51, RAD51D, RAD54B, RAD54L2, RALGDS, RANBP6, RAP1GAP2, RAPH1, RARA, RARG, RASAL2, RASL11A, RBL1, RBM15, RBM17, RBM23, RBM24, RBM28, RBM38, RBM39, RBM7, RBPMS2, RBSN, RCBTB2, RDH10, RDH13, RDX, RELB, RELT, REPS1, RERG, REV1, REXO2, RFC3, RFESD, RFLNB, RFNG, RFXAP, RGCC, RGP1, RGS14, RGS16, RGS17, RGS2, RGS20, RGS3, RHBDD3, RHOB, RHOBTB2, RHOD, RIBC2, RIC1, RIF1, RIMBP3, RIOK1, RIOK2, RIOX2, RMND1, RNF122, RNF144B, RNF166, RNF170, RNF2, RNF214, RNF220, RNF41, RNF43, RNF8, ROPN1L, RP2, RPGRIP1L, RPIA, RPL22L1, RPP40, RPRD1A, RPS15A, RPS27L, RPS6KA3, RPS6KA5, RPTOR, RPUSD2, RRM2B, RRN3, RRP15, RRP1B, RSAD1, RSRP1, RTKN2, RTL5, RTN4IP1, RUMY4, RXRA, S1PR5, SALL2, SALL4, SAP18, SAT1, SCAMP1, SCD5, SCHIP1, SDCBP2, SEC14L2, SEC23IP, SENP1, SERINC2, SERINC5, SERPINB9, SERPINC1, SESN1, SESN2, SETD4, SETDB1, SETX, SFN, SFR1, SGCG, SGK1, SH3BP5, SH3TC1, SHANK2, SHISA2, SHLD1, SIK1, SIRPA, SIX2, SKA1, SKA3, SKP2, SLC12A4, SLC16A14, SLC16A5, SLC16A9, SLC19A1, SLC24A1, SLC25A12, SLC25A19, SLC25A41, SLC30A1, SLC35D4, SLC38A2, SLC39A3, SLC46A1, SLC47A1, SLC52A3, SLC5A3, SLC6A13, SLC6A14, SLC6A19, SLC6A8, SLC7A11, SLC7A5, SLC8A3, SLC8B1, SLCO4A1, SLCO4C1, SLITRK6, SLTM, SLX4, SMAP2, SMARCAD1, SMN1, SMOX, SMPD3, SMPDL3A, SMTNL2, SNAI1, SNN, SNRK, SNRNP35, SNTA1, SNX10, SNX22, SOBP, SOCS1, SOCS2, SOCS4, SON, SOWAHD, SOX8, SP100, SP110, SPAST, SPATA18, SPC25, SPDEF, SPEF2, SPEG, SPHK1, SPIRE1, SPRY1, SPSB1, SPTSSB, SQLE, SRARP, SRCAP, SRGAP1, SRSF1, SRSF10, SRSF3, SRSF6, SRSF8, ST3GAL5, ST8SIA4, STAMBPL1, STARD3NL, STIL, STK17A, STOM, STON1, STON2, STX12, STX6, STXBP6, SUOX, SUSD6, SWAP70, SWSAP1, SYBU, SYCE2, SYNM, SYTL5, TAF1A, TAF3, TAMM41, TAP1, TAPT1, TARS2, TBC1D19, TBC1D25, TBC1D2B, TBC1D30, TCAF2, TCEANC, TCHP, TDP1, TENT5A, TESC, TEX14, TEX19, TGFA, TGFB2, TGFB3, TGM1, THADA, THAP6, THAP8, THBD, THNSL1, THUMPD2, TICAM1, TICRR, TIFA, TIGAR, TIGD1, TIGD2, TIMM23, TIPE1, TIPIN, TJP3, TLCD1, TLN2, TLR5, TLX2, TMC6, TMEM102, TMEM116, TMEM121, TMEM125, TMEM135, TMEM138, TMEM158, TMEM177, TMEM184A, TMEM268, TMEM31, TMEM38A, TMEM52, TMEM64, TMEM81, TMX4, TNFAIP2, TNFAIP8, TNFRSF10A, TNFRSF10B, TNFRSF10C, TNFRSF11B, TNFRSF12A, TNFRSF14, TNFRSF1A, TNFSF9, TNNC2, TNXB, TOB1, TOE1, TOR3A, TP53BP1, TP53I3, TP53INP1, TP63, TPRA1, TPST2, TPX2, TRAF5, TRAF6, TRAIP, TRIB3, TRIM11, TRIM37, TRIM47, TRIM59, TRIM68, TRIM69, TRIM7, TRMT13, TRMT61B, TROAP, TRUB1, TSEN2, TSLIG3A, TSPAN9, TSPYL5, TSSK4, TTC13, TTC22, TTC23, TTC33, TTC5, TTC8, TTK, TTLL11, TTLL4, TUBA4A, TUBB, TXLNB, TYMS, UBE2B, UBE2C, UBE2D1, UBE2QL1, UBE2T, UBE3B, UBL4A, UBOX5, UBXN8, UCK2, UCN, ULBP2, UNC5B, UNKL, UPK2, UPP1, URB2, USP15, USP30, USP31, USP35, USP6NL, USPL1, UTP18, UVSSA, VANGL1, VCX, VCX2, VCX3A, VDR, VEGFA, VEZF1, VGLL1, VIRMA, VPS50, VPS54, VPS72, VWCE, WDFY3, WDHD1, WDR26, WDR35, WDR36, WDR47, WDR5B, WDR75, WDR76, WHRN, WIPF2, WIPI2, WNT4, WNT5B, XPC, YEATS4, YIF1B, YLPM1, YPEL5, YTHDC2, YY1, ZBED8, ZBTB1, ZBTB14, ZBTB22, ZBTB26, ZBTB3, ZBTB4, ZBTB7B, ZBTB8A, ZC3H10, ZC3H4, ZCCHC2, ZCCHC24, ZFP1, ZFP2, ZFP36L2, ZFP64, ZFP69, ZFP69B, ZFTA, ZG16, ZKSCAN3, ZMAT3, ZMYM1, ZMYM3, ZMYM6, ZMYND15, ZMYND8, ZNF112, ZNF114, ZNF121, ZNF134, ZNF136, ZNF138, ZNF146, ZNF165, ZNF17, ZNF180, ZNF182, ZNF184, ZNF189, ZNF211, ZNF22, ZNF222, ZNF227, ZNF229, ZNF23, ZNF232, ZNF235, ZNF254, ZNF280D, ZNF283, ZNF304, ZNF414, ZNF425, ZNF432, ZNF438, ZNF449, ZNF45, ZNF461, ZNF473, ZNF484, ZNF492, ZNF510, ZNF512, ZNF529, ZNF549, ZNF565, ZNF567, ZNF571, ZNF572, ZNF575, ZNF589, ZNF594, ZNF619, ZNF624, ZNF628, ZNF639, ZNF654, ZNF658, ZNF678, ZNF680, ZNF691, ZNF692, ZNF697, ZNF70, ZNF710, ZNF721, ZNF764, ZNF776, ZNF777, ZNF780A, ZNF79, ZNF8, ZNF839, ZNF853, ZNF879, ZNHIT6, ZNRF3, ZRANB3, ZSCAN16, ZSCAN20, ZSCAN26, ZSCAN31, ZSCAN9, ZSWIM1, ZSWIM6

Column: 41598_2019_51349_MOESM3_ESM.xlsx-S4_doxo_tnf-S4_List_of_differentially_expressed_genes_in_response_to_the_treatment_with_doxo_tnf
Caption: Dataset 1
Genes (1313): AAR2, AARD, AASDH, AASDHPPT, ABCA1, ABHD10, ABRAXAS1, ABTB2, ACAD11, ACKR3, ACSF3, ADA, ADAM2, ADAMTS9, ADAMTSL5, ADCY5, ADGRB2, ADGRE1, ADIPOR2, ADNP, AEBP1, AEN, AFAP1L2, AGBL5, AGO4, AGR2, AKAP9, ALAD, ALG10, ALG10B, ALKBH2, ALKBH4, ALPK1, ALS2, AMDHD2, AMIGO3, AMOT, AMPD3, ANK3, ANKEF1, ANKMY2, ANKRD22, ANKRD34A, ANKRD35, ANKRD36, ANKRD36B, AOC3, AP5S1, APBA3, APOL2, APOL6, AQP11, ARAP1, ARHGAP11A, ARHGEF16, ARHGEF19, ARHGEF26, ARHGEF39, ARID5B, ARL4A, ARMC7, ARMC8, ARMCX1, ARMCX5, ARMCX6, ASB13, ASB7, ASPM, ASPNAT, ASPRV1, ASTE1, ASXL1, ATF2, ATG10, ATG4C, ATP13A3, ATP6V0A4, ATP6V1C2, ATP8B2, ATXN1, B3GALT4, B3GLCT, B3GNT8, B4GALT1, B4GALT5, BAG2, BAIAP2, BANK1, BBS10, BBS5, BCAN, BCAS1, BDH1, BFAR, BICD1, BKGD, BLM, BLNK, BLOC1S5, BMF, BMP6, BMP7, BMPR1B, BNIPL, BORA, BPTF, BRF2, BRINP3, BRIP1, BRS3, BRWD1, BRWD3, BTG2, BUB1, BUB1B, C11orf71, C12orf42, C17orf58, C17orf75, C1D, C1S, C1orf21, C1orf210, C1orf216, C2, C2CD4C, C2orf15, C2orf68, C3orf38, C5orf34, CA12, CAB39L, CABYR, CACNA1D, CACNB1, CACNB2, CACNG4, CALHM2, CANT1, CAPRIN1, CARD8, CASP9, CAV1, CBX8, CCDC127, CCDC138, CCDC150, CCDC170, CCDC71, CCDC88B, CCDC9, CCDC9B, CCNA2, CCNB2, CCNE1, CCNJ, CCNJL, CCR1, CCR7, CD83, CDC20, CDC25C, CDC27, CDC42EP3, CDC73, CDCA3, CDCA7, CDCA7L, CDH11, CDH22, CDKN1A, CDKN3, CDPF1, CDT1, CDYL2, CEACAM19, CEBPB, CENPA, CENPC, CENPE, CENPF, CENPI, CENPN, CEP126, CEP290, CEP295, CEP44, CEP55, CEP57L1, CEP83, CEP97, CFAP184, CFB, CGAS, CGRRF1, CHEK1, CHIC1, CHLSN, CHST10, CIITA, CIT, CITED4, CKAP2, CKAP2L, CKLF, CLCN6, CLDN1, CLDN12, CLDN3, CLDN4, CLEC14A, CLEC2D, CLIP4, CLMB, CLN5, CLTCL1, CMTM3, CNGB3, CNKSR3, COL12A1, COL20A1, COMMD2, COQ5, CORO2A, COTL1, COXFA4L3, CREB3L4, CREBZF, CRIM1, CRLF3, CRYBG2, CRYZL1, CSF1R, CSRNP2, CSTF1, CSTF2T, CT83, CTAGE1, CTH, CTSS, CTSV, CUTC, CWC22, CXCL12, CXCL16, CXCR4, CXXC4, CXXC5, CYLD, CYP2J2, CYP2U1, CYP4B1, DAPK2, DBF4, DBP, DCAF4, DCAF8, DCLRE1A, DCLRE1B, DCPH1, DCTN4, DDX17, DDX19B, DEMA1, DENND5B, DEPDC1, DEPDC1B, DFFB, DHDH, DHFR2, DHODH, DHRS3, DIDO1, DIO3, DIPK1B, DIRAS1, DISC1, DKK1, DLG3, DLGAP5, DLX2, DMRTC1, DNAAF4, DNAJC14, DNAJC17, DNAJC22, DOCK1, DOCK11, DOK7, DRC10, DSN1, DST, DTL, DTWD1, DTWD2, DUS2, DUSP19, DUSP4, DUSP5, DYNC2H1, DYNC2I1, DYNC2LI1, DYRK3, DYRK4, E2F8, ECE1, ECT2, EDA, EEIG2, EFCAB10, EFCAB7, EFNB1, EFNB3, EFS, EHD2, EID2B, EIF4A2, ELAVL1, ELF5, ELL2, ELP6, EMP2, ENO2, ENPP4, ENPP5, ENTPD1, EPAS1, EPHA4, EPHX1, EPHX4, EPN3, EPPK1, EPS8L1, ERBB3, ERBB4, ERC2, ERCC6L, ERICH5, ERMAP, ERO1B, ESPL1, ESPNL, ESRP1, ESRRB, ETV7, EXO1, EXOC3L4, EXOG, EXOSC8, EXOSC9, EYA2, FAAP24, FAM161A, FAM171B, FAM174B, FAM217B, FAM221A, FAM234B, FAM43A, FAM47E, FAM50B, FAM78A, FAM89A, FAS, FASTKD1, FAXC, FBN1, FBN2, FBXL16, FBXL2, FBXL3, FBXO16, FBXO17, FBXO22, FBXO27, FBXO4, FERRY3, FGD6, FGF13, FGF18, FIGN, FIGNL1, FILIP1L, FKBP5, FKBPL, FLRT3, FLT3, FMN1, FN1, FNDC3B, FOXA1, FOXP1, FPGT, FRA10AC1, FRMD4A, FSTL3, FSTL5, FURIN, FUT1, FUT9, FZD5, FZD9, G2E3, GAB2, GABPB1, GADD45A, GADD45B, GAL, GALNT18, GART, GBP2, GBP3, GBX2, GCH1, GCNT1, GCOM1, GDF15, GDPD3, GEMIN7, GFPT2, GGPS1, GIN1, GIT2, GJB2, GJC3, GKAP1, GLDC, GLRA3, GLS, GNA14, GNB1L, GNPDA2, GOLPH3L, GORAB, GPATCH11, GPR155, GPR19, GPR39, GPRASP2, GPSM2, GPX8, GRAMD1C, GRB14, GRPEL1, GRPEL2, GSC, GTF2H2C_2, GTF2H4, GTF2IRD1, GTF3C3, GTPBP3, GTSE1, GYG2, GZF1, H4C13, H4C2, H4C3, HACL1, HACL2, HAS3, HCAR1, HCST, HEMK1, HERC6, HES2, HEY1, HFE, HGS, HILPDA, HIVEP3, HLA-A, HLA-B, HLA-C, HLA-E, HLA-F, HLA-G, HLTF, HMCN1, HMMR, HNRNPA1L2, HNRNPDL, HOXA10, HOXA7, HOXB6, HOXB7, HOXD1, HPDL, HPF1, HS3ST1, HS6ST1, HSD11B2, HSD17B11, HSF2, HSH2D, ICAM1, ICOSLG, ID1, IER5, IFFO2, IFI27, IFI30, IFIH1, IFNGR2, IFNLR1, IFT172, IFT38, IFTAP, IGFALS, IGSF5, IKBIP, IKBKE, IKZF2, IL15, IL15RA, IL17RB, IL17RE, IL1R2, IL20, IL20RB, IL27RA, IL6ST, IMMP1L, INF2, INPP1, INPP5D, INSM2, INTU, IP6K2, IPO8, IQCC, IRAK1BP1, IRF1, IRF7, IRS1, IRX2, IRX4, ISCA2, ISM1, ITGA2, ITGAM, ITGAX, ITPRID2, IVNS1ABP, JADE1, JAG1, JAGN1, JAKMIP3, JRK, KANK1, KANK3, KAT5, KAT7, KATNAL1, KAZALD1, KBTBD3, KBTBD6, KBTBD7, KBTBD8, KCNE2, KCNJ8, KCNK13, KCNMB4, KCNN4, KCTD20, KCTD5, KDM7A, KIAA0232, KIAA0586, KIAA1549, KIAA1586, KIF11, KIF14, KIF15, KIF16B, KIF18A, KIF20A, KIF20B, KIF23, KIF2C, KIFC1, KITLG, KLB, KLF8, KLHL15, KLHL27, KLHL35, KLHL5, KLHL9, KNDC1, KNL1, KNSTRN, KRABD5, KRT33A, KRTAP4-1, LAMC2, LATS2, LCORL, LCP1, LDLRAD4, LHX6, LIF, LIN7A, LIPH, LIPT1, LMCD1, LMNB1, LNX1, LOC389831, LPAR5, LPIN1, LRFN2, LRP12, LRRC20, LRRFIP1, LSM10, LSR, LUC7L3, LXN, LYRM2, LYRM7, LYSET, LYSMD1, MAB21L4, MACC1, MAD2L1, MAF, MAFF, MAGEF1, MAGIX, MALL, MANEA, MAP2K5, MAP2K6, MBD5, MBIP, MBNL2, MC1R, MCM10, MCM9, MCOLN1, MDC1, MED7, MET, METTL5, MFSD6L, MIA2, MICAL2, MID1, MINDY1, MIS18BP1, MISO1, MISP, MKS1, MLLT3, MMACHC, MMADHC, MMP15, MMP16, MND1, MNS1, MOB3A, MOCS1, MPHOSPH10, MPHOSPH6, MPHOSPH9, MRFAP1L1, MRPL22, MRPL50, MRPS31, MRPS6, MSANTD4, MSH2, MTERF2, MTFR2, MTRFR, MTUS1, MYO10, MYO15B, MZT1, N4BP2L1, N4BP2L2, NAA38, NAA40, NACC2, NAIP, NANOS1, NAP1L2, NAPEPLD, NAV2, NBPF1, NCAM2, NCAPG, NCAPH, NCK1, NCR3, NDC80, NDRG1, NDUFAF6, NECTIN3, NECTIN4, NEK1, NEK2, NEK3, NET1, NEURL1, NFE2, NFE2L3, NFKB2, NFKBIE, NFKBIL1, NGEF, NGLY1, NHLRC3, NHSL1, NIF3L1, NIPAL3, NKX3-1, NME7, NMU, NOL3, NOSTRIN, NPHP3, NPHS1, NPL, NRDE2, NRF1, NSUN4, NSUN7, NTF4, NTN4, NUAK2, NUCB2, NUDT12, NUDT13, NUDT16, NUDT6, NUDT7, NUF2, NUMA1, NUP42, NXPE3, OAS3, OBI1, ODAD4, OLFML2A, ONECUT2, OPTN, ORC1, ORC2, ORC5, OSBPL9, OSGEPL1, OSMR, OSTM1, OVOL1, OVOL2, OXNAD1, OXR1, OXSM, P2RY2, P2RY6, P4HTM, PA2G4, PABPC4L, PACSIN1, PAFAH2, PALM3, PARD6G, PARP2, PATZ1, PBK, PBX1, PBX2, PCDH1, PCDHB8, PCNX4, PDE2A, PDS5B, PELI1, PELI3, PELO, PERM1, PEX11A, PEX12, PEX14, PEX2, PEX3, PFKFB2, PGCKA1, PGM5, PHEX, PHF14, PHF19, PHF23, PHF6, PHLDA1, PHLDA2, PHOSPHO2, PIBF1, PIF1, PIGB, PIGC, PIGM, PIGW, PIK3CB, PIM2, PIP4P1, PIP4P2, PKIA, PKP1, PLA2G3, PLA2G4C, PLAAT2, PLEKHA6, PLEKHG2, PLEKHO2, PLK1, PLK3, PMAIP1, PML, PMP22, PMS1, POFUT3, POLD3, POLE2, POLH, POLI, POLK, POLQ, POLR1B, POT1, POTEM, POU3F1, PPA2, PPFIBP2, PPIL3, PPM1A, PPOX, PPP1R1C, PPP1R3B, PPP1R3C, PPP1R9A, PPP4R3B, PPT2, PPWD1, PREX1, PRICKLE2, PRIM1, PRKAR2B, PRMT6, PRMT9, PRR15, PRR15L, PRRG4, PRRT3, PRRX2, PRSS16, PRUNE1, PRXL2C, PSCA, PSMB10, PSMB9, PSRC1, PSTPIP2, PTAR1, PTBP2, PTGER3, PTPN21, PUS3, PWP1, PWWP3B, PXYLP1, PYM1, PYROXD1, RAB27B, RAB30, RAB36, RAB39B, RABGGTB, RABL3, RACGAP1, RAD17, RAD18, RAD51, RAD51AP1, RAD51D, RAD54B, RAD54L2, RANBP6, RAP1GAP2, RAPGEF6, RARA, RARG, RASAL2, RASD1, RASGEF1A, RASL11A, RASSF4, RBBP8NL, RBL1, RBM23, RBM38, RBM43, RBM7, RCAN1, RDH10, RDX, RELB, REPS1, RERG, REV1, RFC3, RFC4, RFESD, RFXAP, RGS14, RGS16, RGS17, RGS2, RGS3, RHOB, RHOBTB2, RHOBTB3, RIBC2, RIC1, RIGI, RIMBP3, RIMKLA, RIOK2, RIOX2, RIPOR3, RMND1, RND1, RNF170, RNF2, RNF214, RNF41, RNF43, RNF8, ROPN1L, RPGRIP1L, RPUSD2, RRP1B, RSAD1, RTCA, RTKN2, RTN4IP1, RUNDC3B, S100A9, S1PR2, S1PR5, SACK1A, SACK1F, SAGE1, SALL2, SAMD11, SAP30, SASH1, SAT1, SAXO6, SCAMP1, SDC2, SDC4, SDCBP, SEC14L2, SEC22C, SENP1, SERINC4, SERINC5, SERPINA3, SERPINB8, SERPINB9, SESN2, SETD4, SETDB1, SETDB2, SFR1, SGCE, SGCG, SGK1, SHISA2, SHPRH, SIK1, SIK3, SIPA1L3, SIX2, SIX4, SKA1, SKI, SKP2, SLC13A3, SLC16A1, SLC16A14, SLC19A1, SLC24A1, SLC25A12, SLC25A37, SLC25A40, SLC25A43, SLC2A6, SLC35D4, SLC38A1, SLC38A2, SLC39A3, SLC46A1, SLC46A3, SLC4A10, SLC51A, SLC5A10, SLC5A3, SLC5A5, SLC5A6, SLC6A13, SLC6A14, SLC6A19, SLC8B1, SLCO4A1, SLF1, SLFN11, SLFN5, SLITRK6, SLX4, SMN1, SMOX, SMPD3, SMPDL3A, SNN, SNX10, SNX14, SNX15, SNX24, SOBP, SOCS1, SOCS2, SOD2, SON, SOX8, SOX9, SPATA18, SPC25, SPDEF, SPEF2, SPEG, SPHK1, SPIN2B, SPIN3, SPIRE2, SPSB1, SRARP, SREK1IP1, SRI, SRSF1, SRSF10, SRSF3, SRSF8, ST3GAL5, ST8SIA4, STAMBPL1, STARD3NL, STAT5A, STIL, STK31, STMN4, STN1, STOM, STON1, SULT2B1, SUOX, SUSD4, SUSD6, SUV39H1, SWT1, SYBU, SYCP2, SYTL5, TAF1A, TAF3, TAMM41, TAP1, TARP, TARS2, TATDN3, TBC1D19, TBC1D25, TBC1D30, TBCCD1, TCAF2, TCF7L1, TCHP, TEFM, TENT5B, TEX19, TFPI2, TGFA, TGFB2, TGFB3, TGM1, TGM2, THADA, THAP6, THAP8, THBD, THEM4, THNSL1, THYN1, TICRR, TIGD1, TIGD2, TIMM23, TIPE1, TIPIN, TK2, TLCD1, TLN2, TLR2, TLR5, TMCC2, TMEM102, TMEM107, TMEM116, TMEM125, TMEM126A, TMEM138, TMEM167B, TMEM177, TMEM18, TMEM184A, TMEM223, TMEM62, TMEM79, TMPRSS13, TMT1B, TNFAIP2, TNFAIP3, TNFRSF10A, TNFRSF10B, TNFRSF10C, TNFRSF11A, TNFRSF12A, TNFRSF1A, TNIP1, TOB1, TOE1, TP53BP1, TP53I3, TP63, TPTE, TPX2, TRAF3, TRAF3IP2, TRAF5, TRAIP, TRERF1, TRIB3, TRIM13, TRIM21, TRIM29, TRIM47, TRIM59, TRIQK, TRMT13, TRMT1L, TROAP, TRPS1, TRPV1, TSPAN5, TSPYL5, TTC13, TTC23, TTC32, TTC39A, TTC5, TTC8, TTK, TTLL1, TUBB, TUBE1, TXLNB, TXNIP, TYW2, UAP1L1, UBA5, UBE2B, UBE2T, UBL4A, UFSP2, ULBP2, UNC5B, UPK3A, UPP1, USP31, USP35, USP51, USP6NL, USPL1, UST, UTP18, VANGL1, VAV3, VCX, VDR, VEPH1, VGLL1, VIRMA, VMAC, VPS26B, VPS37B, VPS72, VWF, VXN, WDCP, WDHD1, WDR35, WDR5B, WDR72, WDR75, WDR76, WFDC2, WNT1, WNT3A, WNT4, WRN, XBP1, YEATS4, YIF1B, YLPM1, YTHDC2, ZBED8, ZBTB26, ZBTB3, ZBTB4, ZBTB7B, ZC3H10, ZC3H14, ZC3HC1, ZDHHC17, ZDHHC21, ZFP1, ZFP2, ZFP64, ZFP69, ZFP69B, ZFTA, ZFTRAF1, ZIC3, ZKSCAN3, ZKSCAN5, ZMAT1, ZMYM1, ZMYM3, ZMYM5, ZMYND8, ZNF112, ZNF114, ZNF136, ZNF138, ZNF165, ZNF17, ZNF180, ZNF182, ZNF184, ZNF189, ZNF22, ZNF222, ZNF223, ZNF225, ZNF226, ZNF227, ZNF232, ZNF235, ZNF248, ZNF280D, ZNF33B, ZNF365, ZNF432, ZNF438, ZNF44, ZNF449, ZNF45, ZNF461, ZNF473, ZNF484, ZNF492, ZNF512, ZNF555, ZNF565, ZNF567, ZNF571, ZNF575, ZNF616, ZNF619, ZNF624, ZNF639, ZNF680, ZNF684, ZNF691, ZNF692, ZNF70, ZNF700, ZNF710, ZNF764, ZNF772, ZNF776, ZNF780A, ZNF839, ZNF841, ZRANB3, ZSCAN16, ZSCAN20, ZSCAN22, ZSCAN26, ZSCAN9, ZSWIM1

Column: 41598_2019_51349_MOESM3_ESM.xlsx-S5_e2_9_mock-S5_List_of_differentially_expressed_genes_in_response_to_the_treatment_with_e2_9_mock
Caption: Dataset 1
Genes (504): ABCC5, ABCG1, ABHD2, ABHD4, ABTB1, ACAA2, ACAD11, ACOX2, ACTL8, ADAT2, ADCY7, ADORA1, AGR3, AHRR, AMD1, AMOT, AMOTL1, AMPD1, AMZ1, ANK3, ANKRA2, ANKRD2, ANKRD35, ANKRD37, ANXA3, ANXA9, ARC, ARHGAP12, ARHGAP29, ARL4D, ARNT2, ASPNAT, ATAD5, ATP4A, ATP6V0A4, ATP6V1C2, ATP8A1, ATP8A2, AVIL, AXIN2, B3GNT8, BBC3, BCAS1, BCL2, BDKRB2, BDP1, BEX4, BIK, BIRC3, BLNK, BMAL2, BMF, BMP6, BOP1, BRIP1, BRS3, BRWD1, BTG1, BTG2, C12orf60, C1orf226, C6orf141, CA12, CAB39L, CACNB2, CACNG6, CALCR, CAMK2D, CAMKK1, CAPN15, CARD14, CASP9, CATSPERB, CCM2L, CCN5, CCNG2, CCR1, CD24, CDC25A, CDC50A, CDC6, CDCA7, CDH11, CDK6, CDKL5, CDKN2B, CDYL2, CFAP206, CGAS, CHKA, CHRD, CHRNA5, CITED2, CLDN9, CLEC2D, CLIP4, CLMN, COBLL1, COL12A1, COL4A2, CORO2A, CREB3L2, CSF1R, CSGALNACT1, CSNK1A1, CTNND2, CTPS1, CXCL12, CXCR4, CYFIP2, CYP4B1, CYRIA, DAB2, DDIAS, DDIT4, DDX10, DEPTOR, DGAT2, DLX2, DMRTA1, DOCK11, DPF3, DQX1, DRAM1, DSCC1, DTL, E2F2, E2F7, EEPD1, EFEMP1, EFNA1, EGR3, ELF5, ENPP1, EPAS1, EPB41L5, EPHA4, ERC2, ERFE, FABP5, FAM107B, FAM110C, FAM161A, FAM171B, FAM216A, FAM25A, FBN2, FBXO32, FBXO8, FGF13, FGF18, FGFBP2, FHOD3, FJX1, FKBP4, FKBP5, FMN1, FOS, FOXC1, FRK, FSTL5, GAD1, GALNT10, GALNT4, GAREM1, GDAP1, GINS3, GJB2, GJB3, GKAP1, GLA, GLDC, GLRA3, GLRX, GPR135, GPR68, GRAMD2A, GRB14, GRB7, GRHL3, GSG1L, GTF2IRD2, HAUS6, HBP1, HCAR1, HCAR2, HCAR3, HCK, HEG1, HEY1, HOPX, HPDL, HPS3, HRK, HSPB8, HTR1E, HTRA4, ID1, ID2, ID3, IFIT1, IGFALS, IGFBP3, IGFBP4, IGSF1, IKZF2, IL17RB, IL1R1, IL1R2, IL20, IL21R, IL27RA, IL4I1, INSYN1, IQCN, IRF9, JAK1, JAK2, JUNB, KAT6B, KCNF1, KCNK15, KCNK5, KCNK6, KHK, KHNYN, KIAA0513, KIF12, KIFC3, KITLG, KLHL24, KLK10, KRT13, KRT15, KRT86, KYNU, LAMA3, LAMB1, LAMC2, LARP6, LDLRAD4, LHFPL2, LHX4, LIMA1, LINGO1, LIPH, LMBR1, LMO7, LOC728392, LOXL3, LRATD1, LRFN2, LRRCC1, LXN, LYAR, LYPD3, MAB21L4, MACF1, MAMLD1, MAOA, MAT1A, MCM10, MCM2, MCM3, MCM4, MCM5, MCM7, MED13L, MGP, MICAL2, MICB, MITF, MKNK2, MMS22L, MOCOS, MSMB, MSX2, MUC3B, MXD4, MYB, MYBL1, MYC, MYH7, MYO1B, MYOF, MYRFL, N4BP2L1, N4BP3, NAV2, NBEA, NDRG1, NEFH, NEIL2, NELL2, NHERF1, NKAIN1, NOLC1, NOP16, NPY1R, NPY5R, NR2F1, NR4A3, NRIP1, NUDT7, OLFML2A, OLFML3, OR7C2, ORC6, OSCP1, OSMR, OTULINL, P2RX5, P2RY6, PABPC4L, PCDH19, PCP4, PDZK1, PGBD5, PGLYRP2, PGM5, PGR, PHLDA1, PIK3IP1, PKIB, PLAC1, PLAU, PLEKHF1, PLEKHF2, PLK2, PLOD2, PMAIP1, PMEL, PMEPA1, PNRC1, PODXL2, POLR1G, POLR3G, POP1, POU5F1, PPFIBP2, PPIF, PPP1R3C, PRELID2, PRSS23, PSCA, PSD3, PSG8, PSG9, PTGER4, PUS10, PWWP3B, PXK, RAB27B, RAB30, RAB31, RAB3D, RAP1GAP, RAPGEFL1, RAPH1, RASGRP1, RASSF8, RBL2, RBM24, RBP7, RCAN1, RDH10, RERG, RET, RFTN1, RHOBTB1, RIBC1, RIPOR3, RLN2, RND1, RNF144B, RNF150, RNF43, RRP15, RUNDC3B, SALL4, SAMD15, SASH1, SCARB1, SEC14L4, SEMA3E, SEMA6A, SERHL2, SERPINA1, SERPINA5, SFXN2, SGCG, SGK1, SGK3, SIAH2, SIGLEC15, SLC16A4, SLC16A5, SLC19A2, SLC22A4, SLC22A5, SLC25A19, SLC26A2, SLC27A2, SLC29A1, SLC31A2, SLC46A1, SLC47A1, SLC4A7, SLC7A5, SLF1, SMAD3, SMTNL2, SOCS2, SORL1, SOX3, SPACA6, SPOCD1, SPRY1, SRARP, SRSF1, STC2, STK32C, STON1, STPG1, STRA6, SUSD4, SYBU, SYNDIG1, SYTL4, TACC1, TARP, TESMIN, TET2, TFPI, TGFB2, TGFB3, TGIF1, TGM1, TGM2, THBS1, THBS4, THSD4, TIFA, TIMELESS, TIPARP, TIPIN, TLR2, TM4SF4, TMED8, TMEM120B, TMEM135, TMEM140, TMEM158, TMEM164, TMEM45B, TMEM64, TMPRSS2, TMPRSS3, TNFRSF11B, TNS3, TONSL, TP53INP1, TP63, TPK1, TRAF3, TRIL, TRIQK, TSC22D3, TTL, TUBA3D, TUBA4A, TXNIP, UBA5, UBALD2, UBL3, UGT2B10, UGT2B11, UGT2B15, UHRF1, USP31, UTP20, UTRN, VAT1L, VMP1, VWF, VXN, WDR76, WIPI1, WNT11, WNT3A, XRCC2, YPEL1, YPEL2, YPEL3, YPEL5, ZBTB38, ZDHHC22, ZDHHC7, ZFYVE1, ZIC5, ZNF367, ZNF696, ZNF710, ZNRF3

Column: 41598_2019_51349_MOESM3_ESM.xlsx-S6_tnf_mock-S6_List_of_differentially_expressed_genes_in_response_to_the_treatment_with_tnf_mock
Caption: Dataset 1
Genes (374): AARD, ABAT, ABCC5, ACAA2, ACAD11, ACKR3, ADAMTS13, ADAMTS19, ADAMTS9, ADD3, ADHFE1, AEBP1, AFAP1L2, AGR2, ALAD, AMDHD2, AMOT, AMOTL1, AMT, ANG, ANKRD34A, ANKRD36, ANXA2R, ANXA6, APBA3, AQP3, ARAP1, ARHGEF26, ARID5A, ARL4D, ARMC9, ASS1, ATF3, ATP2B4, ATP6V0A4, ATP6V1C2, ATP8B2, B3GALT4, BAG3, BCAS1, BCL2L11, BCL6, BDKRB1, BIRC3, BLNK, BMP4, BMP6, BNIPL, BTN2A2, C2, C3, C4orf33, C6orf141, CALHM2, CAV1, CCDC88B, CDCA7L, CDH18, CEMIP2, CEP126, CGAS, CITED2, CLDN1, CLIC4, CMBL, CNKSR3, CNPY4, COL16A1, COL4A2, CPAMD8, CPEB2, CPZ, CREB3L4, CRYBA2, CT83, CTH, CXCL16, CXCR4, CXXC4, CYLD, CYP1B1, CYP26A1, CYP2J2, CYP4B1, DAPK2, DBP, DDIT4L, DEF6, DGAT2, DGKA, DHRS2, DIAPH2, DIO3, DOK7, DST, EBI3, ECI2, EDN1, EEPD1, EFNA1, ELAPOR1, ELFN2, EMP2, ENPP5, EPHA2, ERBB4, ETV7, EVL, EXOC3L4, FAM171A1, FAM3B, FGD6, FGF13, FMO4, FNDC3B, FRMD5, FSTL5, FYN, FZD9, GALNT12, GALNT18, GBP2, GBP3, GCHFR, GCNT1, GDPD3, GFPT2, GGT6, GJB2, GJC3, GNA12, GNB4, GPR161, GPR39, GRAMD1C, GSG1L, HCAR1, HEXIM2, HEY1, HILPDA, HLA-A, HLA-B, HMCN1, HS3ST1, HS6ST2, HSD11B2, HSD17B11, ICAM1, ID1, IDH1, IER5, IFI27, IGFBP5, IGFLR1, IGSF5, IKBKE, IL15, IL15RA, IL1R1, IL1R2, IL27RA, IL6, IL6ST, INPP5J, IQCN, IRF1, IRS1, ISG20, ITGAM, ITGB8, ITPRID2, JAGN1, JMJD4, KAZALD1, KCNJ8, KCNK15, KIF12, KLF8, KLHL5, KREMEN2, LAMC2, LDHD, LOC728392, LPAR5, LRFN2, LRP12, LTB, MAB21L4, MAFF, MAP2K6, MAP3K8, MBNL2, MC1R, MCEE, MET, MGST2, MINDY1, MMP16, MT1F, MTHFD1L, MTMR11, MYC, MYCL, MYRFL, NAIP, NCAM2, NDRG1, NECTIN3, NEIL1, NEURL1, NFE2L3, NFKB2, NFKBIA, NFKBIE, NGEF, NIPAL3, NKX3-1, NOSTRIN, NPHP3, NPHS1, NR4A3, NTF4, NTN4, NUCB2, NUDT13, OAF, ONECUT1, OPTN, OSMR, OSR2, OVOL2, P2RY6, PAQR6, PARD6G, PARP12, PDLIM1, PERM1, PGLYRP4, PHEX, PHLDA1, PHLDB2, PKIA, PLA2G4C, PLAAT2, PLCD1, PMAIP1, PMP22, POLR3GL, POTEE, POTEM, PPOX, PPP1R14C, PPP2R5C, PRAME, PRKAR2B, PRR15L, PSMB10, PSMB9, PTAFR, PTGER3, PTGES, PTPRE, PWWP3B, PYROXD2, RAB26, RAB32, RADIL, RAPGEFL1, RASGRP1, RASL10A, RBL2, RBPMS2, RCN1, REEP1, RERG, RIBC1, RIMBP3, RNF43, RPL27A, RPRM, RUNDC3B, S100A12, S100A8, S1PR2, SAGE1, SALL2, SAMD11, SASH1, SDC2, SDCBP, SEMA6A, SFXN3, SGCE, SGCG, SHMT1, SLC16A3, SLC16A9, SLC24A3, SLC25A37, SLC4A10, SLC5A5, SLC5A6, SLITRK6, SMAD3, SMOC2, SMOX, SNPH, SNX10, SORL1, SP5, SPATA17, SPDEF, SPINK5, SPNS2, SRARP, ST6GALNAC2, ST8SIA4, STARD5, STK31, STX11, SYBU, SYCP2, SYTL1, SYTL5, TARP, TCAF2, TCEA3, TCEAL1, TCEAL5, TCHH, TCIM, TENT5C, TFF3, TGFB3, TGFBI, TGM2, THBD, THBS4, THEM4, THRA, TIFA, TIMP3, TMEM107, TMEM150C, TMEM25, TMT1A, TNF, TNFAIP3, TNFRSF21, TNIK, TNIP1, TPPP3, TPTE, TRAF3, TREX1, TRIM45, TXNIP, UBA5, UPK3A, UPP1, USP31, USP51, UTRN, VAV3, VCX, VEPH1, WDHD1, WNT10B, WNT11, WNT4, ZCCHC24, ZDHHC14, ZMYND8, ZNF541
